Gene lists read by software from the paper's tables and supplementary files (Rummagene). Names were converted to human gene symbols, whatever the organism studied; row order is not kept.

Genes (12): ADCY4, ADCY2, ADCY9, ADCY7, GAPDH, ADCY5, ADCY3, NPR1, ADCY1, ADCY8, ADCY6, VSNL1
Column: v1.xml-Table_1-cDNA

Paper: PMC3202085
